Source: Rummagene, which extracts columns of genes from supplementary tables. Genes are given as human symbols even where the study used another organism, and not in the table's order.

Genes (2118): AACS, AARS1, AATF, ABCB7, ABCC1, ABCC4, ABCD3, ABHD17B, ABHD2, ABHD3, ABI1, ABRAXAS2, ACACA, ACACB, ACADM, ACAP2, ACBD6, ACER2, ACIN1, ACOT8, ACOXL, ACSF3, ACSL3, ACSS2, ACTN1, ACTN4, ACTR10, ACTR2, ACTR3B, ACTR8, ADAM10, ADAM17, ADAM32, ADAM9, ADAMTS6, ADARB1, ADCY7, ADGRA3, ADGRV1, ADPGK, ADSS2, AFAP1, AFG2A, AFG3L2, AFTPH, AGGF1, AGO2, AGO3, AGPAT3, AGPAT5, AGRN, AGTPBP1, AHCYL2, AHR, AIMP2, AK6, AKAP10, AKAP11, AKAP13, AKAP7, AKAP9, AKR1A1, AKT2, ALDH7A1, ALDH9A1, ALG13, ALG8, ALKBH5, ALMS1, AMFR, ANAPC7, ANGEL2, ANKAR, ANKIB1, ANKLE2, ANKMY1, ANKRD11, ANKRD26, ANKRD27, ANKRD28, ANKRD42, ANKS1A, ANKS6, ANO10, ANP32B, ANXA2, ANXA4, ANXA7, ANXA9, AP1B1, AP1S3, AP2A2, AP3B1, AP3S1, APAF1, APBB2, APH1B, APLF, APLP2, APPL1, APPL2, AQR, ARAF, ARAP2, ARCN1, AREL1, ARF3, ARF4, ARFGEF2, ARFGEF3, ARGLU1, ARHGAP10, ARHGAP12, ARHGAP18, ARHGAP32, ARHGAP40, ARHGAP42, ARHGAP5, ARHGEF11, ARHGEF12, ARHGEF3, ARHGEF37, ARHGEF9, ARID1B, ARID2, ARIH1, ARL13B, ARL3, ARL5A, ARL6IP1, ARMC8, ARMCX4, ARMH3, ARPC2, ARRDC1, ASAP1, ASCC3, ASH1L, ASTN2, ASXL1, ASXL2, ATAD1, ATAD2, ATAD2B, ATAD5, ATF2, ATF6, ATF7IP, ATG4C, ATG5, ATG7, ATL2, ATM, ATP10B, ATP11A, ATP11B, ATP11C, ATP13A3, ATP2A2, ATP2B1, ATP5F1C, ATP6V0A1, ATP6V0A2, ATP7A, ATP8B1, ATP9B, ATRX, ATXN1, ATXN10, ATXN2, ATXN7, AURKA, AURKB, AXIN1, B3GNT2, B4GALT5, BACE2, BACH1, BACH2, BAHD1, BANP, BARD1, BAZ1A, BAZ1B, BAZ2B, BBS9, BBX, BCAS3, BCL11B, BCL2L13, BCL7A, BCLAF1, BDP1, BEND3, BHLHA9, BHMT2, BIN1, BIN3, BIRC6, BLMH, BLVRB, BMAL2, BMPR1A, BMPR2, BPTF, BRAP, BRAT1, BRD4, BRIP1, BRMS1L, BRWD1, BRWD3, BTAF1, BTBD10, BTF3, BTRC, BUD23, BZW2, C12orf71, C1QL1, C1orf116, C2CD4B, C2CD5, C6orf136, CA13, CACNA1A, CACNA1C, CACNA2D2, CACUL1, CALR, CAMK2D, CAMK2G, CAMKMT, CAMLG, CAMSAP1, CAMSAP2, CAND1, CANX, CAPZA2, CARHSP1, CARM1, CARMIL1, CARMIL2, CARNMT1, CASK, CASP2, CASP3, CASP8AP2, CBFB, CC2D1A, CCAR1, CCDC126, CCDC134, CCDC137, CCDC138, CCDC150, CCDC18, CCDC186, CCDC47, CCDC50, CCDC6, CCDC62, CCDC66, CCDC7, CCDC88C, CCDC9, CCDC91, CCNB1, CCNC, CCNF, CCNI, CCNYL1, CCSER2, CCT2, CCT3, CCT4, CD2AP, CD99L2, CDC123, CDC25A, CDC40, CDC42, CDC42BPA, CDC42BPB, CDC42EP1, CDC42SE2, CDC6, CDC73, CDCA7, CDH17, CDHR3, CDK12, CDK13, CDK19, CDK5RAP2, CDKAL1, CDKL1, CDKL4, CDR2, CDYL2, CEACAM16, CEACAM19, CELSR1, CEMIP, CEMIP2, CENPF, CENPH, CENPI, CEP104, CEP128, CEP135, CEP152, CEP192, CEP250, CEP295, CEP350, CEP57, CEP70, CEP72, CEP83, CEP85, CERS6, CFAP44, CFAP70, CFDP1, CFL1, CFTR, CGREF1, CHAF1B, CHD1, CHD2, CHD6, CHD7, CHEK2, CHMP5, CHMP7, CHPT1, CHRM3, CHRNA3, CHSY1, CIAO3, CIB2, CIP2A, CIT, CKAP5, CLASP1, CLASP2, CLCN3, CLDN12, CLIP1, CLIP2, CLNS1A, CLTC, CMC1, CMTM2, CMTM4, CMTM6, CMTM7, CMTM8, CMTR1, CNKSR3, CNN2, CNNM2, CNNM4, CNOT1, CNOT8, CNPY3, CNTLN, CNTRL, CNTROB, COA1, COG2, COP1, COPA, COPG1, COQ2, COQ8A, COQ8B, COX5A, CPLANE1, CPSF6, CPVL, CRACD, CREBBP, CREBL2, CREM, CRIM1, CRKL, CRLF3, CRPPA, CRTC1, CRTC3, CRY1, CRYL1, CRYZL1, CSE1L, CSNK1G3, CSNK2A1, CSPP1, CTBP1, CTCF, CTNNA1, CTNNB1, CTNNBIP1, CTSB, CTSH, CTTN, CUL5, CWF19L1, CWF19L2, CWH43, CYP19A1, CYP20A1, CYRIB, CYTH3, DAGLB, DAPL1, DARS1, DBP, DCAF1, DCAF17, DCAF6, DCBLD2, DCLK2, DCLRE1C, DCP2, DCTD, DCTN5, DCUN1D1, DCUN1D4, DDB1, DDI2, DDX10, DDX17, DDX31, DDX42, DDX50, DDX55, DEGS1, DEK, DENND1A, DENND1B, DENND4A, DENND4B, DENND4C, DENND6A, DERL1, DET1, DFFA, DGKD, DGKE, DHCR24, DHDDS, DHTKD1, DHX33, DHX34, DHX35, DHX57, DHX8, DIAPH1, DIAPH2, DIAPH3, DICER1, DIP2B, DIP2C, DIPK2A, DIS3, DISP1, DIXDC1, DLG5, DNAH10, DNAH14, DNAI4, DNAJA1, DNAJA2, DNAJB12, DNAJC1, DNAJC11, DNAJC2, DNAJC3, DNAJC5, DNASE2, DNM1L, DNMBP, DNMT1, DNMT3B, DNPH1, DNTTIP2, DOCK1, DOCK3, DOCK4, DOCK5, DOCK7, DONSON, DOP1B, DOT1L, DPH7, DR1, DRC1, DRICH1, DSP, DSTYK, DTL, DUS2, DUSP12, DUSP16, DYM, DYNC1H1, DYNC1LI1, DYNC1LI2, DYNC2H1, DYNC2I1, DYRK1A, E2F6, ECPAS, EDC3, EED, EEF1AKMT1, EEF2K, EFNB2, EGLN1, EHMT1, EIF2AK3, EIF2AK4, EIF2B5, EIF3A, EIF3D, EIF3E, EIF3H, EIF3I, EIF3J, EIF3M, EIF4B, EIF4ENIF1, EIF4G3, EIF5B, EIPR1, ELF1, ELF2, ELK4, ELMOD3, ELP3, EMC2, EMC8, EMSY, ENO3, ENOPH1, ENOSF1, ENOX2, EP300, EP400, EPB41, EPB41L2, EPB41L5, EPCAM, EPDR1, EPHA4, EPHB4, EPS15, EPS8, ERBB3, ERBIN, ERC1, ERCC6L2, ERF, ERGIC1, ERI1, ERI3, ERICH1, ERMP1, ERN1, ERO1A, ERRFI1, ESF1, ESRP1, ESYT2, ETFA, ETHE1, EVI5, EVPL, EVX2, EXD2, EXOC1, EXOC2, EXOC4, EXOC6B, EXOSC1, EXOSC7, EXOSC9, EXTL3, EZH2, F8A1, FAF1, FAM120A, FAM135A, FAM13B, FAM168B, FAM169A, FAM171A1, FAM177A1, FAM184B, FAM20B, FAM216A, FAM219A, FAM47E, FAM53B, FANCA, FANCB, FANCC, FANCI, FANCL, FARP2, FARS2, FARSA, FASTKD2, FAT1, FAT3, FAU, FBF1, FBXL17, FBXL5, FBXL6, FBXO10, FBXO42, FBXO7, FBXO9, FBXW11, FBXW4, FBXW7, FBXW8, FCHO2, FCSK, FDX1, FEM1C, FER, FEZ2, FGD4, FGD6, FGF12, FGF18, FGFR1OP2, FHIP1B, FHOD1, FIP1L1, FKBP15, FKBP3, FKBP5, FKBP8, FLCN, FLNB, FLVCR1, FMNL2, FNBP1L, FNBP4, FNTA, FOCAD, FOSL1, FOXA1, FOXI2, FOXK2, FOXM1, FOXN3, FOXRED1, FRAS1, FRMD3, FRYL, FTO, FUBP1, FUNDC1, FUT8, FXR1, FYRD1, G3BP1, GABPB2, GADD45GIP1, GALNT18, GALNT3, GALNTL6, GANAB, GAPT, GBF1, GCC2, GCFC2, GCLM, GCN1, GDAP2, GDI2, GFM2, GFPT1, GFRA3, GGA2, GGNBP2, GINM1, GIT2, GLB1, GLCCI1, GLG1, GLIS2, GLIS3, GLRX3, GLS, GLS2, GMEB1, GMPS, GNB1, GNL2, GNS, GOLGA1, GOLGA3, GOLGA4, GOLM2, GOLPH3, GOPC, GOT2, GPAM, GPATCH1, GPATCH8, GPBP1L1, GPR107, GPR137B, GPR26, GPRC5A, GPRIN2, GRB10, GRHL2, GRHPR, GRIA4, GRIPAP1, GRK3, GRK5, GSK3B, GSR, GSTO2, GTF2E1, GTF2H1, GTF2H3, GTF3A, GTF3C5, GTF3C6, GTPBP4, GUCY2F, GUSB, HABP4, HACD1, HACE1, HAGH, HAT1, HAUS1, HBS1L, HDAC4, HDAC5, HDAC6, HEATR3, HEATR5A, HEATR5B, HECTD1, HECTD4, HEG1, HELZ, HERC1, HERC2, HERC4, HERC6, HERPUD2, HEXB, HGD, HGSNAT, HIBADH, HIF1A, HINFP, HINT1, HIPK3, HIVEP3, HMGCL, HMGCS1, HNRNPC, HNRNPLL, HNRNPU, HOMER1, HOOK1, HOOK2, HOOK3, HPRT1, HPS4, HPS5, HROB, HS2ST1, HSDL2, HSPA4, HSPA9, HTR1F, HTT, HUWE1, HYCC2, IARS1, IARS2, IBTK, ICE2, ICMT, IFFO2, IFI30, IFNAR1, IFNGR2, IFNLR1, IFT140, IFT172, IGF1R, IGF2R, IGFN1, IGHMBP2, IKBKB, IL17RD, IL27RA, IL33, IL6ST, ILF2, ILKAP, ILRUN, IMMP1L, IMMP2L, IMMT, IMP3, ING5, INO80, INPP5A, INSIG1, INTS2, INTS3, INTS4, INTS6L, INTU, INVS, IP6K2, IPO5, IPO7, IPO8, IPO9, IQGAP1, IREB2, IRX1, ITFG2, ITGA9, ITGAD, ITGAV, ITGB1, ITGB1BP1, ITPKC, ITPR2, ITPRID2, IZUMO1, IZUMO3, JMJD1C, KANSL1, KANSL1L, KANSL2, KAT6A, KAT6B, KATNAL2, KAZN, KCMF1, KCNK1, KDELR2, KDM1A, KDM1B, KDM3B, KDM4C, KDM5A, KDM5D, KDM6A, KDM8, KHDC4, KIAA0319L, KIAA1671, KIDINS220, KIF15, KIF16B, KIF1B, KIF20B, KIF21A, KIF21B, KIF23, KIF24, KIF26A, KIF2A, KIF3B, KIFAP3, KITLG, KLC1, KLF12, KLHDC4, KLHL12, KLHL13, KLHL29, KLHL8, KMT2C, KMT2E, KNL1, KNTC1, KPNA3, KPNA5, KPNA6, KRABD5, KRAS, KRR1, KRT18, KRT8, KTN1, L3MBTL4, LAMA2, LAMP1, LARGE1, LARP4B, LARP6, LATS1, LATS2, LDAH, LDLR, LDLRAD3, LDLRAP1, LGMN, LHPP, LIG1, LIMK1, LINS1, LMBR1, LMBR1L, LMBRD1, LMNB2, LMO7, LNX2, LPAR1, LPCAT3, LPGAT1, LPP, LRBA, LRCH3, LRIG2, LRMDA, LRP11, LRP6, LRPPRC, LRRC27, LRRC8D, LRRFIP2, LRRK1, LRRN1, LRWD1, LSG1, LSM14A, LSR, LTAP1, LYN, LYPD6, LYPLAL1, LZIC, MACO1, MACROH2A1, MAD1L1, MAEA, MAGI1, MAGI3, MAGT1, MAJIN, MALT1, MAN1A2, MAN2A1, MANBA, MANEAL, MAP2K4, MAP3K1, MAP3K4, MAP3K5, MAP3K9, MAPK3, MAPK8, MAPK9, MAPKAPK5, MAPRE1, MARK1, MARK2, MARK4, MARVELD2, MAST3, MASTL, MAVS, MBD2, MBOAT2, MCCC1, MCF2L2, MCM10, MCM3, MCM3AP, MCM6, MCMBP, MCPH1, MCTP2, MDM2, MDM4, MDN1, ME1, ME2, MED13, MED13L, MED14, MED30, MEGF9, MELK, MEMO1, METTL17, METTL2B, METTL3, METTL8, MFN1, MFN2, MFSD8, MGA, MGAT4A, MGAT5, MIA2, MIA3, MIB1, MID2, MIER2, MIGA2, MIMS1, MINDY3, MIOS, MIPEP, MITD1, MKNK1, MKRN2, MLH1, MLH3, MLLT1, MLLT3, MMUT, MND1, MOB1A, MON2, MORC3, MPHOSPH8, MPHOSPH9, MPZL1, MRE11, MRNIP, MROH1, MRPL2, MRPL22, MRPL30, MRPL35, MRPL39, MRPS35, MRPS6, MRRF, MRTFB, MSH3, MTA3, MTCL1, MTDH, MTERF4, MTHFD1L, MTHFD2L, MTM1, MTMR2, MTO1, MTOR, MTR, MTRF1, MTUS1, MTX2, MUC6, MXD1, MYCBP2, MYH10, MYH14, MYH9, MYL12A, MYO16, MYO5A, MYO5B, MYO5C, MYO9A, MYO9B, MYOF, MYSM1, N4BP1, N4BP2, N4BP2L2, NAA25, NAA35, NAB1, NAE1, NANS, NAP1L4, NARS1, NARS2, NASP, NBAS, NCAPD2, NCAPD3, NCAPH, NCEH1, NCKAP1, NCOA3, NCOA6, NCOR2, NDC1, NDFIP2, NDUFA10, NDUFA12, NDUFA8, NDUFAB1, NDUFB2, NDUFS4, NDUFS6, NEBL, NEIL3, NEK1, NEK11, NEK4, NEK7, NEK9, NEMF, NEMP2, NEO1, NETO2, NF2, NFATC3, NFE2L2, NFIB, NGRN, NHLRC2, NIPAL3, NIPSNAP2, NLE1, NLGN1, NLGN4X, NLK, NLN, NME7, NMRAL1, NMT1, NMT2, NOC3L, NOD1, NOL10, NOL12, NOLC1, NOM1, NOP14, NOP58, NOPCHAP1, NOS2, NOTCH3, NPEPPS, NPHP4, NPM1, NPNT, NPRL3, NPTN, NR6A1, NRDE2, NRF1, NSMAF, NSMCE1, NSMCE4A, NSUN2, NSUN6, NT5C1B-RDH14, NT5DC3, NUDC, NUDT9, NUFIP2, NUP107, NUP133, NUP155, NUP205, NUP42, NUP50, NUP54, NUP93, NUP98, NUSAP1, NVL, OBI1, OCIAD1, OGA, OGDH, OLA1, OMA1, ONECUT3, OPTN, OR9A2, OSBPL10, OSBPL11, OSBPL1A, OSGIN2, OTUD3, OTUD4, OTULIN, OXCT1, OXNAD1, OXR1, OXSR1, P4HB, PABPC1, PAIP2, PAK1, PAK1IP1, PAK2, PALD1, PALS1, PAN3, PANK3, PAPOLA, PAPSS1, PARD3, PARD3B, PARK7, PARP12, PARP2, PARP4, PATJ, PATL1, PATL2, PAWR, PBRM1, PBX4, PCCA, PCCB, PCDH9, PCED1B, PCID2, PCM1, PCMT1, PCMTD1, PCNT, PCNX1, PCNX2, PCNX4, PCSK6, PCYOX1, PDAP1, PDCD10, PDCD11, PDE7A, PDE8A, PDGFA, PDHX, PDIA3, PDIA5, PDLIM5, PDPK1, PDS5A, PDSS1, PDX1, PDXK, PDZD8, PEAK1, PELO, PER3, PEX16, PEX6, PEX7, PGAP1, PGAP3, PGD, PHC3, PHF14, PHF20, PHF21A, PHIP, PHKB, PHLPP1, PIAS1, PIBF1, PIGK, PIGN, PIGP, PIK3C2A, PIK3C3, PIK3CB, PIKFYVE, PIP5K1B, PIRT, PITRM1, PKP2, PLA2G15, PLBD1, PLCE1, PLEKHA2, PLEKHB2, PLEKHM3, PLG, PLOD1, PLOD2, PLPBP, PLPP1, PMM1, PMM2, PMS1, PNISR, PNN, PNPT1, PNRC1, PODXL, POFUT2, POFUT3, POGZ, POLD1, POLG2, POLI, POLQ, POLR1A, POLR1E, POLR2A, POLR3A, POLR3B, POLR3E, POP1, POR, PPA1, PPA2, PPARA, PPFIA1, PPFIBP2, PPID, PPIG, PPIL3, PPIL4, PPL, PPM1A, PPM1B, PPM1D, PPP1CB, PPP1R12A, PPP1R12C, PPP1R13B, PPP1R21, PPP1R9A, PPP2CA, PPP2CB, PPP2R3A, PPP3CC, PPP4R1, PPP4R3A, PPP4R3B, PPP5C, PPP6R2, PPP6R3, PPRC1, PPTC7, PRAG1, PRCP, PRDM15, PRDM2, PRELID2, PRIM2, PRIMPOL, PRKCA, PRKCE, PRKCI, PRKCSH, PRKD3, PRKDC, PRMT5, PRMT9, PRPF39, PRR11, PRR14L, PRRC1, PRRC2B, PRRC2C, PRTFDC1, PRUNE1, PSD3, PSEN1, PSMA7, PSMB1, PSMB4, PSMC3, PSMD1, PSMD11, PSMD3, PSMD4, PSMD9, PSME3, PSME3IP1, PSME4, PTBP2, PTCD3, PTDSS1, PTEN, PTGES3, PTK2, PTP4A2, PTPN11, PTPN13, PTPN14, PTPN4, PTPN9, PTPRF, PTPRG, PTPRK, PTPRN2, PUM1, PUM2, PUM3, PUS7, QRICH2, QSER1, QTMAN, RAB11FIP1, RAB11FIP5, RAB18, RAB29, RAB2A, RAB3IP, RAB7A, RABEP1, RABGAP1, RAD23A, RAD23B, RAD51, RAD51B, RAD51C, RAD54L2, RAF1, RALBP1, RANBP17, RANBP2, RANBP9, RANGAP1, RAPGEF2, RAPGEF5, RAPGEF6, RARG, RARS1, RASA2, RASAL2, RASGRF2, RASSF3, RAVER2, RB1, RBBP7, RBBP8, RBCK1, RBM23, RBM26, RBM27, RBM3, RBM33, RBM34, RBM39, RBM41, RBM43, RBM5, RBM6, RBPJ, RC3H1, RDH11, RELL1, REPS1, REPS2, RERE, REV1, RFC2, RFWD3, RGL3, RGS10, RHBDD1, RHBDF2, RHBDL2, RHOBTB1, RHOBTB2, RHOBTB3, RHOT1, RHOT2, RHPN2, RIC1, RICTOR, RIGI, RILPL1, RIMKLA, RIN2, RIN3, RLF, RMDN3, RMND5A, RNASEH2A, RNF121, RNF13, RNF138, RNF149, RNF169, RNF19B, RNF2, RNF20, RNF34, RNF38, RNF4, RNF43, RNFT2, RNGTT, RNMT, RO60, ROCK1, ROCK2, RPA1, RPAP2, RPL36AL, RPLP1, RPRD1A, RPRD1B, RPS14, RPS15A, RPS24, RPS5, RPS6KA2, RPS6KA6, RPS6KB2, RPS6KC1, RPTOR, RRAGC, RRP36, RSBN1L, RSF1, RSL1D1, RSRC1, RSRP1, RTCB, RTN4, RTTN, RUFY1, RUVBL2, RYK, SAE1, SAFB, SAFB2, SAMD3, SAMD4A, SAMHD1, SAP130, SART3, SBF1, SBNO1, SBNO2, SCAF8, SCAMP1, SCAP, SCAPER, SCARB2, SCFD1, SCLT1, SCMH1, SCYL2, SDAD1, SDCCAG8, SDF4, SDHAF2, SEC11A, SEC13, SEC16A, SEC23A, SEC24A, SEC24B, SEC24C, SEC63, SECISBP2L, SEH1L, SEL1L, SEL1L3, SELENOI, SELENOO, SEMA3A, SEMA3C, SEMA5A, SEMA6D, SENP2, SENP6, SERAC1, SERBP1, SERGEF, SERHL2, SERPINB1, SESTD1, SETD2, SETD5, SETDB1, SETDB2, SETX, SEZ6L2, SF3B3, SFMBT1, SFPQ, SFSWAP, SFT2D2, SGMS1, SGTA, SH3GLB1, SH3RF1, SH3RF3, SHB, SHISA9, SHKBP1, SHPRH, SHROOM3, SIK3, SIPA1L2, SIRT5, SKA3, SKP1, SLC12A2, SLC12A8, SLC15A4, SLC24A1, SLC25A16, SLC25A24, SLC25A26, SLC25A32, SLC30A10, SLC30A5, SLC30A6, SLC35A3, SLC35B4, SLC36A4, SLC37A3, SLC38A7, SLC39A10, SLC41A1, SLC41A2, SLC45A4, SLC47A1, SLC5A12, SLC60A2, SLC6A6, SLC71A2, SLC7A6, SLC8B1, SLC9A6, SLC9A8, SLCO1B1, SLCO1B3, SLF1, SLMAP, SLTM, SLX4IP, SMAD1, SMAD2, SMAD5, SMAP1, SMARCA5, SMARCC1, SMC3, SMC6, SMG1, SMIM7, SMOC2, SMURF1, SMURF2, SMYD2, SMYD3, SNAP47, SNAPC4, SND1, SNRNP40, SNRNP48, SNRPD1, SNTB2, SNX1, SNX11, SNX13, SNX14, SNX25, SNX5, SNX9, SOBP, SOCS7, SORCS2, SOS1, SOX13, SOX9, SP140L, SPAST, SPEN, SPG11, SPI1, SPICE1, SPIDR, SPIRE1, SPPL2A, SPPL3, SPRED2, SPRYD7, SPTAN1, SRBD1, SRCAP, SREBF2, SRFBP1, SRP54, SRP72, SRPK1, SRRM2, SRSF1, SRSF11, SRSF4, SS18, SSR1, ST14, ST3GAL3, STAG1, STAM, STAM2, STAP2, STARD3NL, STAT2, STAU1, STEAP2, STIL, STIP1, STK17A, STK31, STK35, STK38, STK39, STK4, STK40, STRN3, STS, STT3A, STT3B, STX12, STX5, STX6, STXBP2, STXBP6, SUCO, SUGP1, SUGT1, SULT1C3, SULT1C4, SUMF1, SUPT16H, SUPT3H, SUPT6H, SUPV3L1, SUZ12, SYCP3, SYNCRIP, SYNJ1, SYPL1, TAB3, TADA2A, TAF2, TAF4, TAMM41, TANC1, TANGO6, TAOK1, TARBP1, TARDBP, TARS2, TASOR, TASOR2, TASP1, TATDN2, TAX1BP1, TBC1D1, TBC1D10A, TBC1D12, TBC1D14, TBC1D2B, TBC1D30, TBC1D31, TBC1D32, TBCD, TBCE, TBCEL, TBK1, TBL1XR1, TCF12, TCF24, TCF25, TCF7L2, TDRD3, TEAD1, TENT4A, TEP1, TERF2, TEX10, TEX9, TFAP4, TFB2M, TFDP2, TGS1, THADA, THAP4, THBS2, THOC2, THSD1, TIA1, TIAL1, TIAM1, TIMELESS, TIMM17A, TIMM44, TIMMDC1, TIPARP, TIPE2, TIPRL, TJP1, TK2, TLK2, TM9SF2, TM9SF3, TM9SF4, TMC5, TMCC1, TMED2, TMEM109, TMEM116, TMEM117, TMEM131, TMEM135, TMEM138, TMEM14B, TMEM165, TMEM181, TMEM216, TMEM245, TMEM248, TMEM268, TMEM33, TMEM38B, TMEM50A, TMEM87A, TMF1, TMOD3, TMPRSS11D, TMTC3, TMUB1, TMX1, TNFRSF10B, TNFRSF11A, TNFRSF21, TNKS, TNKS2, TNPO1, TNPO3, TNRC6C, TNS3, TNS4, TOLLIP, TOM1L1, TOMM70, TOP2A, TOP3A, TOP6BL, TP53BP2, TP53INP2, TP53TG3B, TPCN1, TPPP, TPST1, TPTE, TRA2A, TRA2B, TRAIP, TRAM1, TRAPPC13, TRAPPC8, TRAPPC9, TRIM24, TRIM25, TRIM35, TRIM38, TRIM8, TRIO, TRIP11, TRIP4, TRIT1, TRMT10B, TRMT11, TRMT1L, TRMT2B, TRMT5, TRMU, TRNT1, TRPC4AP, TRPM7, TRRAP, TSEN2, TSN, TSNARE1, TSPAN15, TSPEAR, TSR1, TTC13, TTC27, TTC34, TTLL4, TTLL5, TTPAL, TUBGCP3, TUG1, TULP4, TUSC3, TUT4, TUT7, TWSG1, TXLNA, TXNDC12, TXNDC16, TXNRD3, TYK2, UBA2, UBA52, UBA6, UBAP2, UBE2D2, UBE2G1, UBE2G2, UBE2J2, UBE2K, UBE2R2, UBE3A, UBE3C, UBE4B, UBN2, UBP1, UBQLN1, UBR3, UBR4, UBR5, UBXN2A, UBXN4, UBXN7, UCK2, UEVLD, UGGT1, UGGT2, UGP2, UHRF2, ULK4, UMPS, UNC13B, UNK, UPF2, UQCC1, UQCRC2, URI1, UROD, UROS, USP10, USP13, USP14, USP22, USP25, USP3, USP34, USP37, USP45, USP47, USP48, USP8, USP9X, USP9Y, USPL1, UTP15, UTP18, UTP6, UTRN, UTY, UXS1, VAMP3, VANGL1, VAPA, VAPB, VASP, VAV2, VCL, VDAC1, VKORC1, VLDLR, VMA21, VMP1, VOPP1, VPS13A, VPS13C, VPS13D, VPS35, VPS35L, VPS37A, VPS41, VPS54, VPS8, VRK1, VTA1, VWA3A, WAPL, WARS1, WBP2, WDFY3, WDHD1, WDPCP, WDR1, WDR26, WDR27, WDR37, WDR4, WDR41, WDR43, WDR44, WDR59, WDR7, WDR70, WDR74, WSB1, WWC3, WWOX, WWP1, XKR9, XPO1, XPO5, XPO6, XPO7, XPR1, XRCC3, XRN2, XXYLT1, YAP1, YARS1, YES1, YIPF5, YKT6, YLPM1, YWHAE, YWHAH, YWHAQ, YWHAZ, ZBTB10, ZBTB24, ZBTB35, ZBTB40, ZBTB44, ZBTB46, ZBTB8A, ZC3H12C, ZC3H13, ZC3H18, ZC3H4, ZC3H6, ZC3H7A, ZC3H7B, ZC3HC1, ZCCHC14, ZCCHC2, ZCCHC4, ZDHHC21, ZDHHC3, ZDHHC7, ZFAND6, ZFAT, ZFC3H1, ZFP2, ZFP57, ZFPM1, ZFR, ZFY, ZFYVE1, ZFYVE16, ZFYVE26, ZFYVE9, ZGRF1, ZKSCAN1, ZKSCAN4, ZMAT2, ZMYM1, ZMYM4, ZMYND8, ZNF14, ZNF142, ZNF148, ZNF169, ZNF175, ZNF195, ZNF215, ZNF23, ZNF236, ZNF264, ZNF268, ZNF277, ZNF292, ZNF335, ZNF33A, ZNF394, ZNF398, ZNF562, ZNF567, ZNF608, ZNF609, ZNF680, ZNF692, ZNF701, ZNF707, ZNF766, ZNF777, ZNF8, ZNF81, ZNF827, ZNF91, ZRANB1, ZSWIM4, ZSWIM5, ZSWIM6, ZWILCH, ZZEF1, ZZZ3
Column: srep37982-s2.xls-DKS8_exo_2_txt-gene
Caption: Supplementary Table S3

Genes (1693): AACS, AARS1, AATF, ABCC1, ABCC4, ABCC5, ABCD3, ABCE1, ABHD17B, ABHD17C, ABHD18, ABHD2, ABHD5, ABI2, ACAP2, ACAT1, ACBD3, ACBD6, ACLY, ACOT9, ACOXL, ACSL3, ACTR2, ACTR3, ACTR3B, ACTR3C, ADAM10, ADAM23, ADAMTS6, ADARB1, ADARB2, ADGRL2, ADGRV1, ADNP, ADPGK, ADSS2, AFAP1, AFF4, AFG3L2, AFTPH, AGAP1, AGFG1, AGGF1, AGO2, AGPS, AGTPBP1, AHR, AHRR, AJAP1, AKAP13, AKAP7, AKAP9, AKR1A1, AKR1E2, ALAS1, ALCAM, ALDH7A1, ALDH9A1, ALG5, ALS2, AMFR, AMN1, ANAPC2, ANKHD1-EIF4EBP3, ANKIB1, ANKMY1, ANKRD11, ANKRD13C, ANKRD17, ANKRD27, ANKRD29, ANKRD42, ANKRD46, ANKS1A, ANKS6, ANO3, ANXA2, AP1G1, AP1M1, AP4M1, APAF1, APBB2, APELA, APLF, APOOL, AQR, ARAP2, ARB2A, ARF3, ARF4, ARFGAP3, ARFGEF2, ARFGEF3, ARHGAP10, ARHGAP12, ARHGAP26, ARHGAP29, ARHGAP32, ARHGAP5, ARHGEF12, ARHGEF4, ARID1B, ARID2, ARIH1, ARIH2, ARL6IP1, ARL6IP5, ARL8B, ARMH2, ARMH3, ARNT2, ASAH1, ASB3, ASCC3, ASH1L, ASIC2, ASPHD1, ASXL1, ATAD2, ATAD2B, ATF1, ATF7IP, ATG4B, ATG4C, ATG5, ATG7, ATIC, ATL2, ATP11A, ATP11B, ATP13A2, ATP13A5, ATP2A2, ATP5F1C, ATP6V0A1, ATP6V1E1, ATP9B, ATPSCKMT, ATRX, ATXN1, ATXN10, ATXN2, ATXN3, ATXN7, AURKA, AXIN1, AXIN2, B4GALNT3, BAALC, BACH1, BAG2, BAIAP2, BANP, BARD1, BAZ1A, BAZ1B, BAZ2B, BBX, BCAS3, BCKDHB, BCL2L1, BCL2L13, BCL7A, BCLAF3, BCR, BDP1, BFAR, BIRC6, BLVRB, BMAL2, BMPR1A, BMPR2, BNIP2, BPTF, BRCA1, BRD10, BRIP1, BRWD1, BRWD3, BTAF1, BTBD10, BTBD2, BTG3, BUB1B, BUD23, BZW2, C10orf143, C1QL1, C1S, C1orf198, C1orf52, C2CD4B, C2CD5, C5, C6orf136, CABLES1, CABYR, CACNA1C, CACUL1, CAD, CALCOCO2, CALU, CAMK2D, CAMSAP1, CAMSAP2, CAMTA1, CANX, CAP1, CAPN7, CAPN9, CARF, CARHSP1, CARMIL1, CARNMT1, CASK, CASP10, CBL, CCAR1, CCDC126, CCDC134, CCDC149, CCDC171, CCDC18, CCDC25, CCDC47, CCDC62, CCDC66, CCDC88C, CCDC9, CCDC90B, CCDC91, CCNB1, CCNI, CCSER1, CCSER2, CCT2, CCT3, CCT4, CD2AP, CD46, CDC123, CDC42BPA, CDC42BPB, CDC42SE2, CDC5L, CDC73, CDH1, CDK12, CDK13, CDK16, CDK5RAP2, CDK8, CDKL3, CDYL2, CEACAM16, CEACAM19, CELF1, CEMIP, CENPA, CENPW, CEP126, CEP128, CEP152, CEP192, CEP250, CEP290, CEP295, CEP350, CEP43, CEP55, CEP57, CEP70, CEP72, CEP78, CEP83, CEP85, CERS6, CERT1, CFAP44, CHAF1B, CHCHD3, CHD1, CHD2, CHD6, CHD7, CHD8, CHD9, CHEK2, CHSY1, CIAO3, CIT, CKAP5, CLASP1, CLASP2, CLCN6, CLIC2, CLIP1, CLIP2, CLNS1A, CLPX, CMC1, CNDP2, CNNM2, CNOT1, CNOT6, CNOT9, CNTLN, CNTROB, COA1, COG1, COG2, COG5, COL24A1, COL5A1, COMMD1, COMMD10, COMMD2, COP1, COPA, COQ8A, COX5A, CPD, CPLANE1, CRAMP1, CRBN, CREB3L2, CREBBP, CREBL2, CREM, CRIM1, CRKL, CRPPA, CS, CSE1L, CSNK1G1, CSNK1G3, CSPP1, CTAGE1, CTBP1, CTCF, CTDSP2, CTIF, CTNNA1, CTSD, CUL2, CUL5, CWF19L2, CWH43, CYP19A1, CYP2C19, CYRIB, DACH1, DAGLB, DBP, DCAF1, DCAF6, DCAF7, DCBLD2, DCLK2, DCP1A, DCTD, DCTN4, DCTN5, DCUN1D1, DCUN1D4, DCUN1D5, DDA1, DDB1, DDI2, DDX17, DDX23, DDX3Y, DEGS1, DENND1A, DENND1B, DENND4C, DFFA, DGKD, DGKE, DHCR24, DHDDS, DHTKD1, DHX33, DHX34, DHX8, DIAPH1, DIAPH3, DIP2C, DIPK2A, DMRT2, DMXL1, DNAAF10, DNAH14, DNAI4, DNAJA1, DNAJB12, DNAJB6, DNAJC1, DNAJC11, DNAJC2, DNAJC3, DNAJC5, DNMBP, DNMT1, DNPEP, DNTTIP2, DOCK1, DOCK3, DOCK4, DOCK5, DOP1B, DOT1L, DST, DTL, DUS2, DUSP16, DUSP5, DYM, DYNC1H1, DYNC1LI1, DYNC2H1, E2F2, E2F6, EBF2, ECHS1, ECPAS, ECT2, EDC3, EEF1AKMT1, EEIG1, EFHC1, EFR3A, EHMT1, EIF3A, EIF3B, EIF3D, EIF3E, EIF3M, EIF4A3, EIF4G3, ELAVL1, ELF1, ELK4, ELMO2, ELMOD3, ELP4, EMC2, EMSY, ENGASE, EP300, EPB41, EPB41L2, EPB41L5, EPCAM, EPHA2, EPHB4, ERBIN, ERC1, ERCC6L2, ERI1, ERICH1, ERMP1, ERO1A, ESCO1, ESYT1, ESYT2, ETFA, ETNK1, ETV6, EVPL, EXD2, EXOC4, EXOC5, EXOC6B, EXOSC1, EXOSC10, FAF1, FAM117B, FAM120A, FAM135A, FAM13B, FAM168B, FAM169A, FAM193A, FAM194C, FAM20B, FAM53B, FAM78A, FANCA, FANCI, FANCL, FANCM, FARP2, FARSA, FAT1, FBN1, FBXL17, FBXL5, FBXO42, FBXO7, FBXO9, FBXW4, FBXW7, FBXW8, FCHO2, FCSK, FEM1C, FEZ2, FGD4, FGD6, FHIP1A, FHIT, FIG4, FIP1L1, FKBP3, FKBP5, FKBP8, FLCN, FLVCR1, FMN1, FNTA, FOCAD, FOXA1, FOXK1, FOXK2, FOXN2, FRAS1, FRG1, FRYL, FTO, FUNDC1, FUT8, G3BP1, GABPA, GADD45GIP1, GALC, GANAB, GAS2L3, GAS6, GBX1, GC, GCC2, GCLM, GCN1, GDAP2, GDI2, GFPT1, GGCX, GGNBP2, GINS1, GJB5, GK5, GKAP1, GLG1, GLIS2, GLIS3, GMNN, GMPS, GNAI3, GNB1, GNG5, GNL2, GOLGA1, GOLIM4, GOLM2, GOLPH3, GOT2, GPATCH1, GPBP1L1, GPD1L, GPHN, GPI, GPR107, GPR137B, GPSM2, GRAMD4, GRB10, GRHL2, GRHPR, GRID1, GRXCR1, GSK3B, GSN, GTF2E2, GTPBP10, GTPBP4, GUSB, HABP4, HACD4, HAGH, HAT1, HBM, HCCS, HDAC4, HDGFL3, HECTD1, HERC1, HERC2, HERC4, HERPUD2, HIBADH, HIPK3, HIVEP3, HLA-A, HM13, HMGCS1, HNRNPH3, HNRNPR, HNRNPU, HNRNPUL1, HOMER1, HOOK3, HP1BP3, HPRT1, HPS5, HSD17B11, HSF2, HSP90AA1, HSPA14, HSPA4, HSPA4L, HSPA8, HSPA9, HTT, HUWE1, HYKK, IARS1, IBTK, ICE2, IFFO2, IFI30, IFNLR1, IFTAP, IGF1R, IGF2R, IGFN1, IL33, ILF2, ILKAP, ILRUN, IMMP2L, IMMT, INF2, ING5, INHBC, INO80, INPP4B, INSIG1, INTS10, INTS12, INTS13, INTS2, INTS6, INTS6L, IPO7, IPO9, IQCB1, IQGAP1, IRF5, IRX1, ISOC1, ITCH, ITFG2, ITM2B, ITPKC, ITPR2, IZUMO1R, IZUMO3, KALRN, KANSL1, KANSL2, KAT6A, KAT6B, KATNA1, KATNAL2, KBTBD2, KCMF1, KCTD3, KDM1B, KDM4B, KDM5A, KDM5B, KDM5D, KDM7A, KIAA0319L, KIAA1328, KIAA1958, KIF15, KIF20B, KIF23, KIF26A, KIF5B, KIFAP3, KIN, KLHDC10, KLHDC4, KLHL13, KLHL18, KLHL24, KLHL27, KLHL8, KMT2C, KMT2E, KNTC1, KPNA1, KPNA6, KRABD5, KRT18, KTN1, KXD1, L3MBTL3, LAMA2, LAMA5, LAPTM4B, LARGE1, LARP1B, LARP4B, LDLR, LDLRAD3, LDLRAP1, LEF1, LEO1, LETMD1, LINS1, LIPH, LMBR1, LMBR1L, LMLN, LMNB1, LMO7, LMTK2, LNPK, LPAR1, LPCAT1, LPGAT1, LPP, LRBA, LRCH3, LRP11, LRP5, LRP6, LRPPRC, LRR1, LRRC27, LRRN1, LSAMP, LUC7L3, LYPD6, LYPLAL1, LZIC, M6PR, MACROH2A1, MAD1L1, MAEA, MAGI3, MAL2, MAN1A1, MAN1A2, MAN2A1, MANBA, MANEA, MAP1S, MAP2K4, MAP3K1, MAP3K4, MAP3K9, MAP4, MAP4K3, MAP4K5, MAPK9, MAPKAP1, MARK4, MARVELD3, MAST3, MBNL1, MBOAT2, MCCC1, MCCC2, MCM3AP, MCM6, MCMBP, MCPH1, MCTP2, MDN1, ME1, MED13, MED13L, MED15, MED27, MED4, MED6, MEIS2, MELK, METTL3, MFN1, MFN2, MGA, MGAT5, MIA2, MIB1, MID2, MIER1, MIGA1, MIMS1, MINDY3, MIPEP, MITD1, MLH1, MLH3, MLLT1, MLLT6, MMP14, MN1, MND1, MON1A, MORC3, MOSPD1, MPPED1, MPRIP, MRE11, MRPL2, MRPL47, MRPS28, MRPS6, MRS2, MSH2, MSH3, MSH4, MTA3, MTCL1, MTCL2, MTHFD2L, MTMR12, MTMR3, MTO1, MTR, MTUS1, MUC2, MUC4, MUC6, MVK, MYCBP2, MYH14, MYH9, MYO10, MYO15A, MYO18A, MYO5B, MYO9A, MYO9B, MYOF, MYSM1, NAA15, NAA16, NAA25, NAB1, NADK2, NAF1, NAP1L1, NAP1L4, NARS2, NBAS, NBEA, NBEAL2, NCAPD3, NCAPG, NCAPG2, NCBP1, NCEH1, NCKAP1, NCLN, NCOA2, NCOA3, NCOR2, NDC1, NDUFA10, NDUFA2, NDUFAF7, NDUFB1, NDUFB2, NEBL, NEIL3, NEK4, NEK9, NEMF, NETO2, NF1, NFATC3, NFE2L2, NFIB, NFKB1, NFXL1, NFYB, NGRN, NHLRC2, NINL, NIPBL, NKAIN2, NKAPD1, NKIRAS1, NLK, NLN, NME7, NMRAL1, NOA1, NOL10, NOL12, NOLC1, NOS2, NOTCH2, NPAS2, NPAT, NPEPPS, NPHP4, NPLOC4, NPM1, NRIP2, NSMCE2, NUBPL, NUCB2, NUDC, NUDT5, NUDT9, NUP107, NUP153, NUP160, NUP188, NUP205, NUP42, NUP54, NUP88, OBI1, OGA, OLA1, OMA1, OPTN, OR11H12, ORC5, OSBPL10, OSBPL8, OSTM1, OTUD7B, OXR1, OXSR1, P4HB, PACRGL, PAFAH1B1, PAFAH2, PAIP2, PAK1, PAK1IP1, PAK2, PALB2, PAN3, PANK3, PAPOLA, PAPOLG, PAPSS1, PARD3, PARD3B, PARL, PARN, PARVA, PATJ, PAWR, PBRM1, PBX1, PCBP1, PCCA, PCF11, PCID2, PCM1, PCMTD1, PCNT, PCNX1, PCNX2, PCNX4, PCSK5, PCSK6, PCYOX1, PCYT1A, PDAP1, PDCD11, PDCD4, PDE8A, PDGFA, PDGFRL, PDIA3, PDIA4, PDIA5, PDS5B, PDZD7, PEAK1, PELI1, PELP1, PEX1, PEX16, PEX6, PFKP, PGAP1, PGAP3, PGD, PHC3, PHF14, PHF20, PHIP, PHKB, PHLPP1, PHTF1, PIAS1, PIGK, PIGN, PIGT, PIK3C2A, PIK3C3, PINX1, PIP4K2A, PIRT, PISD, PITRM1, PKP3, PLCE1, PLCG2, PLEKHA5, PLEKHM2, PLEKHM3, PLG, PLOD2, PLPBP, PLS3, PMPCB, PMS1, PNN, PNPT1, POC1A, PODXL2, POFUT3, POLD1, POLK, POLR1A, POLR1B, POLR2A, POMK, POMT1, POPDC1, POU6F2, PPA2, PPARG, PPFIA1, PPIA, PPIG, PPM1A, PPM1B, PPME1, PPP1CB, PPP1R12A, PPP1R13B, PPP1R21, PPP2CA, PPP2R1B, PPP4R1, PPP4R3A, PPP6R2, PPP6R3, PRAG1, PRCP, PRDM2, PRDM5, PRELID2, PRKAA1, PRKCE, PRKCH, PRKD2, PRKD3, PRKDC, PRMT3, PRPSAP2, PRR11, PRR14L, PRRC1, PRRC2B, PRRC2C, PSAP, PSD3, PSEN1, PSIP1, PSMA4, PSMA7, PSMB1, PSMC3, PSMC4, PSMD10, PSMD7, PSME4, PSMG2, PTDSS1, PTGR1, PTK2, PTP4A2, PTPN13, PTPN14, PTPN4, PTPN9, PTPRC, PTPRG, PTPRK, PTPRN2, PUM1, PUM2, PUM3, PUS7, PUS7L, QRICH2, QTGAL, RAB11FIP1, RAB12, RAB18, RAB28, RAB2A, RAB37, RAB3IP, RAB7A, RABGAP1, RABGAP1L, RABGGTA, RAD18, RAD23B, RAD51AP2, RAD52, RALB, RALBP1, RALY, RANBP17, RANBP9, RANGAP1, RAP2B, RAPGEF2, RAPGEF5, RAPGEF6, RARS1, RASA2, RASA3, RASAL2, RASGEF1B, RASGRF2, RAVER2, RB1CC1, RBBP7, RBBP8, RBL2, RBM19, RBM23, RBM27, RBM33, RBM39, RBM41, RBM6, RC3H1, RCOR3, RECQL, REL, RELA, RELB, REPS1, RERE, REV1, RGS8, RHBDD1, RHBDL3, RHOA, RHOBTB3, RHOT1, RICTOR, RILP, RLF, RMDN3, RMND1, RMND5A, RNF10, RNF13, RNF138, RNF19B, RNF216, RNF4, RNF43, RNMT, ROCK2, RPAP2, RPE, RPH3AL, RPL18, RPL32, RPN1, RPN2, RPRD1A, RPRD1B, RPRD2, RPS15A, RPS5, RPS6KA2, RPS6KC1, RPS9, RPTOR, RRM2, RRM2B, RRP36, RSAD2, RSBN1L, RSF1, RSL1D1, RSPH6A, RSRC1, RSRC2, RTN4, RUFY1, RXRA, RYK, S100PBP, SACK1H, SACM1L, SAFB2, SAMD3, SAMD4A, SASS6, SBF1, SBNO1, SCAF8, SCAMP1, SCCPDH, SCD, SCFD1, SCIN, SCLT1, SCMH1, SCN8A, SCYL2, SCYL3, SDCCAG8, SDF4, SDHAF2, SEC11A, SEC16A, SEC22A, SEC23A, SEC62, SEC63, SEH1L, SEL1L3, SELENOI, SEMA4B, SEMA6A, SENP2, SENP6, SERPINE2, SERPINH1, SETD2, SETD5, SETX, SEZ6, SEZ6L2, SF3B3, SFI1, SFMBT1, SFXN3, SGMS1, SH3GLB1, SHANK2, SHKBP1, SHROOM2, SIL1, SIMC1, SIPA1L2, SIPA1L3, SIRT5, SKAP2, SKP1, SLAIN2, SLC12A2, SLC15A4, SLC17A5, SLC17A8, SLC1A4, SLC22A3, SLC25A17, SLC25A24, SLC30A9, SLC37A3, SLC45A4, SLC5A1, SLC60A2, SLC6A6, SLC71A2, SLC7A6, SLC7A9, SLC8B1, SLC9A7, SLC9C1, SLC9D1, SLCO1B3, SLCO3A1, SLF1, SLK, SLMAP, SLTM, SLX4IP, SMAD2, SMAD5, SMARCA2, SMARCA5, SMARCAL1, SMARCC1, SMC3, SMCHD1, SMLR1, SMOC2, SMYD3, SND1, SNRNP48, SNRPA, SNTB1, SNX1, SNX11, SNX13, SNX25, SNX27, SNX29, SNX5, SNX7, SOD1, SOD2, SORCS2, SOS1, SOS2, SP140L, SPAST, SPATA13, SPATA17, SPATA6L, SPATA7, SPICE1, SPIDR, SPIN4, SPIRE1, SPPL3, SPRING1, SPRY3, SPTBN1, SQLE, SRBD1, SRCAP, SREBF2, SRPK1, SRSF4, ST3GAL3, ST6GAL2, STAG1, STARD3, STAU2, STIL, STK17A, STK25, STK35, STK38, STK38L, STK39, STK40, STOX2, STRN3, STT3A, STT3B, STX5, STXBP5, STXBP6, SUB1, SUCLG1, SUCLG2, SUCO, SUGT1, SULT1C3, SULT1C4, SUMF1, SUPT16H, SUV39H2, SWT1, SYNCRIP, SYNRG, TAB2, TAF4, TAFA1, TANC1, TAOK1, TASOR, TASOR2, TASP1, TAX1BP1, TBC1D12, TBC1D14, TBC1D19, TBC1D23, TBC1D30, TBC1D9, TBCD, TBCEL, TBPL1, TCF20, TCF25, TCF7L2, TCTN2, TDRD3, TEAD1, TENM3, TENT2, TENT4A, TENT5C, TEP1, TERF2, TET3, TEX2, TEX9, TFB2M, TFDP2, TFIP11, TFRC, THADA, THAP4, THSD1, THUMPD3, TIA1, TIAL1, TIAM1, TIAM2, TIMELESS, TIMMDC1, TIPARP, TJP1, TLE3, TLK2, TM7SF3, TM9SF2, TM9SF3, TMCC1, TMED2, TMEM109, TMEM131, TMEM138, TMEM165, TMEM181, TMEM200A, TMEM245, TMEM38B, TMEM50B, TMEM65, TMEM87A, TMF1, TMOD3, TMPRSS12, TMPRSS5, TNFRSF10A, TNFRSF10B, TNFRSF21, TNFSF4, TNIK, TNPO1, TNPO3, TNRC6A, TNRC6C, TNS3, TNS4, TOLLIP, TOM1L1, TOM1L2, TOP6BL, TOPBP1, TP53BP2, TPMT, TPST1, TPTE, TRA2B, TRABD2A, TRAFD1, TRAIP, TRAPPC6B, TRAPPC8, TRAPPC9, TRH, TRIM25, TRIM33, TRIM35, TRIM67, TRIO, TRIT1, TRMT2B, TRMT61B, TRMU, TRNAU1AP, TRNT1, TRPC1, TRPC4AP, TRPM4, TRPM7, TRRAP, TSEN2, TSLIG1, TSN, TSPEAR, TSTD2, TTC13, TTC27, TTC34, TTPAL, TUBGCP3, TULP4, TUT4, TUT7, TVP23C-CDRT4, TXLNA, TXNDC11, TXNDC9, TXNL1, TXNRD3, UBA2, UBA52, UBAC2, UBAP2, UBASH3B, UBE2E2, UBE2G1, UBE2K, UBE2R2, UBE3A, UBE3D, UBN2, UBQLN1, UBR3, UBR5, UBXN2A, UBXN4, UBXN7, UCK2, UFSP2, UGGT1, UGGT2, UGP2, UGT2A3, UHRF2, ULK4, UPF2, UQCC1, UQCC2, UQCRC2, URI1, USO1, USP14, USP16, USP25, USP3, USP33, USP34, USP36, USP37, USP4, USP45, USP47, USP48, USP8, USP9X, UTP18, UTP4, UTP6, UTRN, UTY, UVRAG, VANGL1, VAPA, VAPB, VCL, VDAC3, VKORC1, VLDLR, VMP1, VPS13B, VPS13C, VPS13D, VPS33B, VPS35, VPS36, VPS37A, VPS50, VRK1, VRK2, VTA1, VTI1A, VWA2, WAPL, WDFY3, WDR1, WDR13, WDR37, WDR4, WDR41, WDR48, WDR59, WDR62, WDR7, WNK1, WWC3, WWP1, XBP1, XIAP, XKR9, XPNPEP3, XPO1, XPO5, XPO6, XPR1, XRCC5, XRN1, XRN2, XXYLT1, YES1, YIPF5, YTHDC2, ZBTB35, ZBTB38, ZBTB40, ZBTB44, ZBTB46, ZC3H11A, ZC3H12C, ZC3H13, ZC3H14, ZC3H6, ZC3H7A, ZC3HC1, ZCCHC2, ZDHHC17, ZDHHC21, ZDHHC3, ZDHHC7, ZFAND3, ZFAND6, ZFC3H1, ZFP2, ZFP57, ZFTA, ZFYVE9, ZKSCAN1, ZMYM1, ZMYM4, ZNF148, ZNF195, ZNF207, ZNF215, ZNF227, ZNF236, ZNF248, ZNF267, ZNF280D, ZNF282, ZNF292, ZNF320, ZNF33B, ZNF394, ZNF398, ZNF516, ZNF525, ZNF608, ZNF609, ZNF619, ZNF638, ZNF680, ZNF692, ZNF707, ZNF716, ZNF766, ZNF776, ZNF780B, ZNF800, ZNF81, ZNF823, ZNF827, ZNF91, ZNHIT6, ZRANB1, ZSWIM4, ZSWIM5, ZSWIM6, ZUP1, ZWILCH, ZXDA, ZYG11B, ZZEF1, ZZZ3
Column: srep37982-s2.xls-DKS8_exo_3_txt-gene
Caption: Supplementary Table S3

Paper: PMC5125100 (part 2 of 4)
